Paper: PMC2808508
Source: Rummagene, which extracts columns of genes from supplementary tables. Genes are given as human symbols even where the study used another organism, and not in the table's order.

Column: 11060_2009_Article_9983.nxml--Unnamed_0
Caption: also analyzed the relationship between genes over-expressed in group II tumors and survival (Table **4**)  Genes over-expressed in group II tumors that correlate with survivalCOL5A2LOXL2SLIT2SOX11TTK
Genes (5): BMP4 E2F2 MELK NES PROM1

Column: 11060_2009_Article_9983.nxml--Gene
Caption: also analyzed the relationship between genes over-expressed in group II tumors and survival (Table **4**)  Genes over-expressed in group II tumors that correlate with survivalCOL5A2LOXL2SLIT2SOX11TTK
Genes (7): BMP4 E2F2 MAPK8 MELK NES OLIG2 PROM1

Column: 11060_2009_Article_9983.nxml--Gene_symbol
Caption: also analyzed the relationship between genes over-expressed in group II tumors and survival (Table **4**)  Genes over-expressed in group II tumors that correlate with survivalCOL5A2LOXL2SLIT2SOX11TTK
Genes (5): COL5A2 LOXL2 SLIT2 SOX11 TTK
